Paper: PMC5260903
Gene lists read by software from the paper's tables and supplementary files (Rummagene). Names were converted to human gene symbols, whatever the organism studied; row order is not kept.

Column: cddis2016359x3.xlsx-Sheet1-NCBI_Symbol
Caption: Click here for additional data file
Genes (18): APLP1, BCHE, CAMK2N2, CCAR2, FNBP1L, FOXE1, HENMT1, LIAT1, MSR1, NLGN2, PCOLCE2, PSG5, RAB11FIP1, RCN3, SERP2, TMEM216, TMEM47, ZIK1

Column: cddis2016359x2.xls-FC_2_FDR_0_01-Symbol
Caption: Click here for additional data file
Genes (24): A2M, APOD, BTBD2, C6orf15, CCAR2, CCL26, CLDN1, COL22A1, COL6A3, GABRR1, IGFBP5, IGFL3, IL7R, KRT81, LIAT1, MGP, MMP3, MMP7, PLAC8, SCG5, SP140, SPARC, SRGN, SUGCT

Column: cddis2016359x2.xls-FC_1_5_FDR_0_05-Symbol
Caption: Click here for additional data file
Genes (155): A2M, ACP5, AFP, AKR1B10, ALDH6A1, ANTXR1, APOD, ASIC1, ATXN1, BDNF, BTBD2, C19orf33, C1S, C1orf54, C6orf15, CASP1, CAV1, CAV2, CCAR2, CCDC148, CCDC85B, CCL26, CCM2L, CD68, CD70, CDKN1A, CDKN1B, CHRNA9, CKMT1A, CLDN1, CLIC3, CLIC4, CLSTN2, COL17A1, COL22A1, COL6A3, COL8A1, CSF2, CSMD3, CSRP2, CYP24A1, DBNDD1, DDR2, DGKA, DIAPH3, DMBT1, DYNLT2B, EBF1, EBI3, EGR2, EPAS1, ETFB, FBXO4, FIBCD1, FLRT3, FMNL2, FXYD6, G6PD, GABRR1, GAS6, GBP2, GDF15, GPR19, GSTM1, HAVCR2, ICAM2, IGFBP5, IGFBP7, IGFL3, IL32, IL7R, ISG15, KRT81, KRTAP2-3, LAMA4, LIAT1, LPL, LRIG3, LY96, MARCHF4, MBNL3, MGP, MGST1, MICA, MMP24, MMP3, MMP7, MMP9, MSH2, MT1X, MTURN, MYCN, MYL1, MYL10, NAT16, NEFL, NHLRC3, NLGN2, ODAPH, PABPC1, PCDH7, PCOLCE2, PDE5A, PDGFA, PDGFRA, PDLIM7, PELI1, PLAC8, PPARG, PRB1, PTMA, PTPRN, QPRT, RASL11B, RENBP, RGS16, RGS4, RPL17, RPL8, RPS21, RPS29, RUBCNL, SBSN, SCARB1, SCG5, SCN1B, SERPINA3, SERPINB7, SH3RF2, SLC12A8, SLN, SMPDL3B, SOX2, SP140, SPARC, SPINK1, SPX, SRGN, SSPN, SUGCT, TFF2, TIA1, TLCD1, TMEM184A, TMPRSS3, TNFRSF19, TPM2, TRIB3, TSC22D1, TSPYL2, TTYH1, VAMP5, VEGFC, XYLB, ZNF362
